Paper: PMC3961365
Gene lists read by software from the paper's tables and supplementary files (Rummagene). Names were converted to human gene symbols, whatever the organism studied; row order is not kept.

Column: pcbi.1003472.s012.xlsx-OmimGene-Unnamed_1
Caption: PubMed Protein databases were matched for human protein names in UniProt, yielding 709 proteins (**Table S9**)  (a) List of genes obtained from OMIM database with OMIM ID, gene symbol, official name, HUGO ID, and corresponding reviewed Homo sapiens Uniprot ID, (b) List of genes obtained from PubMed Gene database with gene symbol, official name, HUGO ID, and corresponding reviewed Homo sapiens Uniprot ID, (c) A. List of RefSeq Protein accession obtained from PubMed Protein database, B. List of reviewed Homo sapiens Uniprot ID obtained from RefSeq Protein Accession.(XLSX)  Click here for additional data file
Genes (257): ABCA1 ABCC6 ACADVL ACE ADAM17 ADAMTS13 ADH1B ADH1C ADIPOQ ADORA2A ADRB1 ADRB2 AGT AGTR1 AKT1 ALOX5AP ANTXR1 APLN APLNR APOA1 APOA5 APOB APOC3 APOE AR BNIP3 C4B CACNA1C CAMK2A CAMK2D CAMK2G CCL2 CD14 CD36 CD40LG CETP CFH CIB1 CIITA CLIC4 CLU COL15A1 COL3A1 COL4A2 CRP CSF3 CTLA4 CTSL CXCL12 CYP11B2 CYP2C19 DCAF17 DMD DMPK DSC2 DSG2 DSP DUSP6 EDN1 EFNB2 ENPP1 EPHB3 ESCO2 ESR1 F13A1 F13B F2 F5 F7 FGA FGB FGF10 FHL1 FKBP1A FLT1 FN1 FOXP4 G6PD GATA4 GCLC GCLM GDF15 GJA1 GJA4 GLA GNAI2 GP6 GPX1 GRK2 HAND1 HAND2 HBA1 HBB HDAC3 HDAC7 HEG1 HEY2 HIF1A HLA-G HMGCR HP HRAS HSD11B1 HSD11B2 HSD17B7 HSF1 ID1 ID2 ID3 IGF1 IL10 IL6 ILK IRX5 ITGA2 ITGB3 JAK2 JPH2 JUP KCNIP2 KCNJ11 KCNJ8 KDR KLF15 KRAS LAMA4 LCAT LDLR LGALS2 LIF LIMS1 LMNA LPA LPL LRP8 LTA LTA4H MAP3K5 MBL2 MEF2A MMP2 MMP3 MMP9 MPO MTERF4 MTHFR MYBPC3 MYH11 MYH7 MYL2 MYLK3 MYOCD MYPN MYZAP NAB1 NACA NDUFAF1 NEXN NFATC1 NFATC2 NFATC3 NFATC4 NKX2-5 NNMT NOS1 NOS3 NOTCH2 OBSCN OLR1 OR13G1 PAK4 PALLD PAPPA PCSK9 PDE1C PDE3A PDE3B PDLIM1 PDPN PGF PIK3CG PIM1 PITX2 PLA2G7 PLG PLN PON1 POSTN PPARA PPARD PPARG PPP1R10 PPP3R1 PRKCE PRKCH PRNP PROCR PSAP PSMA6 PTEN PTPN11 RAC1 RIPK1 RIPK3 ROS1 RPA1 RYR2 S100A1 S100B S1PR2 SCG2 SCN5A SELP SERPINA3 SERPINC1 SERPINE1 SFRP2 SGCD SIK1 SIRT2 SLC20A2 SLC2A4 SORT1 SPNS2 SPRY1 TAS2R50 TBX1 TBX2 TBX20 TBXA2R THBD TLL1 TLR2 TLR4 TMSB4X TNF TNFRSF1A TNFSF4 TNNC1 TNNT2 TPM1 TTR TXN TXNIP UGDH VCAM1 VCL VEGFA VEGFB VHL WNT11 WNT5A WRN WT1 XDH ZC3H12A ZNF667

Column: pcbi.1003472.s012.xlsx-OmimGene-Unnamed_3
Genes (258): ABCA1 ABCC6 ACADVL ACE ADAM17 ADAMTS13 ADH1B ADH1C ADIPOQ ADORA2A ADRB1 ADRB2 AGT AGTR1 AKT1 ALOX5AP ANTXR1 APLN APLNR APOA1 APOA5 APOB APOC3 APOE AR BNIP3 C4B CACNA1C CAMK2A CAMK2D CAMK2G CCL2 CD14 CD36 CD40LG CETP CFH CIB1 CIITA CLIC4 CLU COL15A1 COL3A1 COL4A2 CRP CSF3 CTLA4 CTSL CXCL12 CYP11B2 CYP2C19 DCAF17 DMD DMPK DSC2 DSG2 DSP DUSP6 EDN1 EFNB2 ENPP1 EPHB3 ESCO2 ESR1 F13A1 F13B F2 F5 F7 FGA FGB FGF10 FHL1 FKBP1A FLT1 FN1 FOXP4 G6PD GATA4 GCLC GCLM GDF15 GJA1 GJA4 GLA GNAI2 GP6 GPX1 GRK2 HAND1 HAND2 HBA1 HBB HDAC3 HDAC7 HEG1 HEY2 HIF1A HLA-G HMGCR HP HRAS HSD11B1 HSD11B2 HSD17B7 HSF1 ID1 ID2 ID3 IGF1 IL10 IL6 ILK IRX5 ITGA2 ITGB3 JAK2 JPH2 JUP KCNIP2 KCNJ11 KCNJ8 KDR KLF15 KRAS LAMA4 LCAT LDLR LGALS2 LIF LIMS1 LMNA LPA LPL LRP8 LTA LTA4H MAP3K5 MBL2 MEF2A MMP2 MMP3 MMP9 MPO MTERF4 MTHFR MYBPC3 MYH11 MYH7 MYL2 MYLK3 MYOCD MYPN MYZAP NAB1 NACA NDUFAF1 NEXN NFATC1 NFATC2 NFATC3 NFATC4 NKX2-5 NNMT NOS1 NOS3 NOTCH2 OBSCN OLR1 OR13G1 PAK4 PALLD PAPPA PCSK9 PDE1C PDE3A PDE3B PDLIM1 PDPN PGF PIK3CG PIM1 PITX2 PLA2G7 PLG PLN PON1 POSTN PPARA PPARD PPARG PPP1R10 PPP3R1 PRKCE PRKCH PRNP PROCR PSAP PSMA6 PTEN PTPN11 RAC1 RIPK1 RIPK3 ROS1 RPA1 RYR2 S100A1 S100B S1PR2 SCG2 SCN5A SELP SERPINA3 SERPINC1 SERPINE1 SFRP2 SGCD SIK1 SIRT2 SLC20A2 SLC2A4 SORT1 SPNS2 SPRY1 TAFAZZIN TAS2R50 TBX1 TBX2 TBX20 TBXA2R THBD TLL1 TLR2 TLR4 TMSB4X TNF TNFRSF1A TNFSF4 TNNC1 TNNT2 TPM1 TTR TXN TXNIP UGDH VCAM1 VCL VEGFA VEGFB VHL WNT11 WNT5A WRN WT1 XDH ZC3H12A ZNF667

Column: pcbi.1003472.s012.xlsx-PubMedGene-Unnamed_2
Genes (515): ABCA1 ABCC6 ABCG1 ABCG2 ABCG5 ABCG8 ABO ACE ACE2 ACKR2 ACVR1 ACVR1B ACVR2A ACVR2B ADAM17 ADAM8 ADAMTS1 ADAMTS13 ADAMTS4 ADAMTS7 ADAMTS8 ADD1 ADH1B ADH1C ADIPOQ ADIPOR1 ADIPOR2 ADM ADORA1 ADRA2B ADRB1 ADRB2 ADRB3 AGER AGT AGTR1 AGTR2 AHSG AIMP1 AKT1 ALB ALDH2 ALOX5 ALOX5AP ANGPT1 ANGPT2 ANK2 ANXA5 APLN APOA1 APOA5 APOB APOC3 APOE APOH APP ARG1 ATP2A2 ATP5PF AVP B2M BAX BCL2 BDKRB1 BDNF BMP4 BRAP BRCA2 BRINP3 BSG BTN2A1 C1QTNF3 C3 C4B C5 CA3 CACNA1G CACNA1H CALCA CAMK2A CAMK2D CASP3 CASR CAT CAV1 CCL11 CCL2 CCL21 CCL3 CCL5 CCN2 CCN4 CCND2 CCR1 CCR2 CCR5 CD14 CD163 CD34 CD36 CD40 CD40LG CD44 CDH5 CDKN1B CDKN1C CDKN2A CDKN2B CELSR2 CETP CFH CHAT CHIT1 CHRM3 CIITA CKM CLDN5 CLEC16A CNR1 CNR2 COL18A1 COL1A1 COL1A2 COL4A1 COL4A2 CP CPB2 CPT1B CPT2 CRP CRYAB CSF2 CSF3 CST3 CTNNB1 CTSD CTSG CTSL CUL7 CX3CR1 CXCL12 CXCL8 CXCR4 CYP11B2 CYP1A2 CYP2C19 CYP2C8 CYP2C9 CYP2J2 CYP4A11 CYP4F2 DCC DDAH1 DDAH2 DDX39B DIO3 DKK1 DNASE1 DPP4 DRD1 DVL1 EDN1 EDNRA ELANE ELAVL1 ELN ENG ENPP1 EP300 EPHX1 EPHX2 EPO ERBB2 ERBB4 ESR1 ESR2 F10 F11 F12 F13A1 F13B F2 F2R F2RL1 F3 F5 F7 FABP3 FADS2 FAM20A FAP FAS FCAR FCGR2A FGA FGB FGF1 FGF2 FGF23 FGG FHL2 FLNC FLT1 FN1 FOS FTO FXYD1 GAPDH GATA2 GATA3 GATA4 GCG GCLC GCLM GDF15 GHRHR GHRL GJA1 GJA4 GNB3 GP1BA GP6 GPX1 GRK2 GSK3B GSN GSTM1 GSTP1 GSTT1 HAMP HBEGF HERPUD1 HFE HGF HIF1A HK1 HLA-DRB1 HLA-E HMGB1 HMGCR HMOX1 HP HSD11B1 HSF1 HSPA1A HSPA1B HSPA4 ICAM1 IFNG IGF1 IGFBP1 IGFBP3 IKZF2 IL10 IL12B IL17A IL17F IL18 IL1A IL1B IL1RN IL23R IL33 IL33R IL5 IL6 IL6ST ILF3 INHBA INSIG2 ITGA2 ITGA2B ITGAV ITGB1 ITGB3 ITIH3 JAK2 KCNE2 KCNJ2 KCNMA1 KCNN4 KDR KIF6 KIT KITLG KRT18 LAMA3 LCN2 LDLR LEP LGALS1 LGALS2 LGALS3 LIF LIMS1 LIMS2 LIPC LIPG LMNA LPA LPL LRP1 LRP8 LRRFIP1 LTA MAP2K1 MAPK1 MAPK14 MAPK3 MAS1 MB MBL2 MCAM MDK MEF2A MEFV MGP MIA3 MIF MMP1 MMP10 MMP14 MMP2 MMP3 MMP9 MPO MRPS6 MRTFA MSR1 MTAP MTHFR MTNR1A MTNR1B MYD88 NAMPT NCF1 NFKB1 NFKBIA NFKBIL1 NGF NKX2-5 NOS1 NOS2 NOS3 NOTCH1 NOX5 NPPA NPPB NPR1 NPY NR1H3 NRG1 NTN1 NUP93 OLR1 OPRK1 ORM1 OSM P2RY1 P2RY12 P2RY2 PALLD PAPPA PARP1 PCSK2 PCSK9 PDE4D PDE5A PDGFB PECAM1 PGF PHACTR1 PIK3CA PIK3R1 PIM1 PLA2G4A PLA2G7 PLAT PLAUR PLG PON1 POSTN PPARG PPARGC1A PPIA PPP3CB PRF1 PRKCB PRKCE PRL PROCR PROM1 PRORP PSMA6 PSMB8 PSRC1 PTEN PTGES PTGIS PTGS1 PTGS2 PTPN6 PTPRC PTX3 PYGB RAMP1 RBP1 REN RETN RLN2 RPL13A RPLP0 RYR2 S100A1 S100A8 S100A9 S100B S1PR1 SCAP SCARB1 SCG2 SDC1 SELE SELP SEMA3F SERPINA1 SERPINA3 SERPINB2 SERPINC1 SERPIND1 SERPINE1 SERPINF1 SERPINF2 SERPINH1 SFRP2 SH2B1 SH2B3 SHH SIRT1 SLC12A3 SLC5A3 SLC6A18 SLC6A4 SMAD3 SMAD7 SMARCA4 SMPD2 SMTN SOCS3 SOD1 SOD3 SORT1 SOX2 SP1 SP3 SPARC SPHK1 SPHK2 SPP1 SREBF2 STAR STAT1 STAT3 STUB1 TAF1 TBX21 TBXAS1 TEK TFAM TFPI TGFB1 TGFBR1 TGFBR3 THBS1 THBS2 THBS4 THRA TIE1 TIMP1 TIMP2 TIMP3 TIMP4 TLR2 TLR4 TNC TNF TNFRSF11B TNFRSF1A TNFRSF1B TNFSF12 TNFSF4 TNNC1 TNNI3 TNNT1 TNNT2 TNXB TP53 TPT1 TRIB1 TRIM54 TRPC4 TRPV1 TSLP TUBB1 UCP2 UGT1A1 VASP VCAM1 VEGFA VWF WDR12 WDR36 WNT1 WRN ZNF202

Column: pcbi.1003472.s011.xlsx-Sheet1-Unnamed_2
Caption: (SP in dark green). Colors for the clustering boxes are matched for Table 3, **Table S8**  MI knowledge map protein membership. Note: While some proteins might be involved in different pathways, we showed only the relevant relationships and not all possible relationships.(XLSX)  Click here for additional data file
Genes (19): CD14 CXCL8 EP300 IKBKB IRAK2 JUN LY96 SKIL SMAD2 SMAD3 SMAD7 TAB2 TGFB1 TIRAP TLR10 TLR2 TLR4 TLR6 TRAF6

Column: pcbi.1003472.s011.xlsx-Sheet1-Unnamed_3
Genes (22): AGTR1 APC ATF2 BCL2 BMP2 BTK BTRC CHUK CRKL DAXX HMGN1 HNF1A HSPB1 LYN POLR2A PTK2 RAC1 RBPJ SHC1 TLN1 TRADD WNT1

Column: pcbi.1003472.s011.xlsx-Sheet1-Unnamed_4
Genes (13): ACTN2 AKT1 CDC42 CRK ELAVL1 FYN IKBKG ILK LAMA3 PDPK1 PECAM1 PTK2B SRC

Column: pcbi.1003472.s011.xlsx-Sheet1-Unnamed_5
Genes (24): CASP3 CASP8 CAV1 CCL2 CCL3 CCR1 CCR3 CCR4 CCR5 CD36 CD4 CXCL12 CXCR4 HDAC3 IFNG IRAK1 LTA MYD88 RB1 RIPK1 TAB1 TNF TRAF2 TRAF3
